Gene lists read by software from the paper's tables and supplementary files (Rummagene). Names were converted to human gene symbols, whatever the organism studied; row order is not kept.

Genes (39): AKAP6, ARHGAP10, ATXN1, CASZ1, CAV1, CCDC92, CFL2, COG5, FBXO32, HAND2, IGF1R, IL6R, KCNH2, KCNJ5, KCNN2, KIF3C, LRMDA, MAPT, MBD5, NAV2, NKX2-5, OPN1SW, PHLDB2, PITX2, PKP2, PPFIA4, PTK2, REEP3, SCN10A, SUN1, SYNE2, TBX5, THRB, TUBA8, WIPF1, XPO7, ZFHX3, ZNF292, ZNF462
Column: Table_1.DOCX-0-Gene
Caption: AF at the genome-wide significance level (p < 5 × 10−8), as shown in **Supplementary Table 1**  List of genetic instruments for AF and log odds ratios of VHD risk by each instrumental SNPs (GWAS significance with p <5 × 10-8 and linkage disequilibrium threshold with r2 <0.005)  Click here for additional data file

Paper: PMC8996053
